Gene lists read by software from the paper's tables and supplementary files (Rummagene). Names were converted to human gene symbols, whatever the organism studied; row order is not kept.

Genes (8): ITK BLK JAK3 BMX BTK TEC TXK EGFR
Column: 13075_2016_988_MOESM1_ESM.docx-0-Kinase

Paper: PMC4835877
